Paper: PMC8649873
Gene lists read by software from the paper's tables and supplementary files (Rummagene). Names were converted to human gene symbols, whatever the organism studied; row order is not kept.

Column: EMMM-13-e13787-s002.xlsx-Table_EV1-Accession
Caption: trafficking between the ER, ERGIC, and the Golgi (Figs 5A and EV2E, and Table **EV1**)  Table EV1  Click here for additional data file
Genes (24): MAGED1, EIF4ENIF1, LMAN1, BET1, TRIM32, GOSR1, RABEP1, GOSR2, BNIP1, YKT6, UBQLN1, UBAC2, STX7, GIGYF2, STX8, VTI1B, VTI1A, STX18, APLP2, UBQLN4, VAMP7, SMPD4, EPS15L1, STX6
